Paper: PMC4359565
Gene lists read by software from the paper's tables and supplementary files (Rummagene). Names were converted to human gene symbols, whatever the organism studied; row order is not kept.

Column: 40360_2015_Article_1.nxml--Unnamed_0
Caption: MassARRAY technology (Sequenom Inc., CA, USA), as reported previously [38]. Overall 26 SNPs in **1**  Overview of the 26 genotyped single nucleotide polymorphisms (SNPs)ABCB1rs1045642, c.3435C>T, Ile1145IleHomozygous carriers of the variant allele: decreased risk of neutropenia and neurotoxicity [11]No correlation was found with pharmacokinetics, toxicity or outcome in OC patients in different other studies [9,10,12,13,15,17].ABCC1rs2074087, c.2284-30G>CABCC2rs12762549, g.101620771C>GABCG2ABCA1SCLO1B3rs11045585, c.1683-5676A>GCYP1B1CYP3A4Homozygous carriers of the variant allele: decreased clearance of docetaxel [26].Homozygous carriers of the variant allele: increased risk of invasive OC [27].rs4986910, c.1331T>C, Met444Thr (CYP3A4*3)CYP3A5TP53MAPTGSTP1rs1138272, c.341 C>T, Ala114ValIn other studies, no association with toxicity in OC patients [12,32].ERCC1rs3212961, 17677G>TNo correlation for both genetic variants with toxicity/outcome for OC patients [12].ERCC2SLC12A6SERPINB2PPARDICAM1
Genes (17): ABCA1, ABCB1, ABCC1, ABCC2, ABCG2, CYP1B1, CYP3A4, CYP3A5, ERCC1, ERCC2, GSTP1, ICAM1, MAPT, PPARD, SERPINB2, SLC12A6, TP53
